Paper: PMC11238224
Gene lists read by software from the paper's tables and supplementary files (Rummagene). Names were converted to human gene symbols, whatever the organism studied; row order is not kept.

Column: ao4c01359_si_003.pdf-9-Atom_1
Genes (5): C7, SUPT20H, C5, C12orf57, C2

Column: ao4c01359_si_003.pdf-9-Atom_2
Genes (5): C3, C4A, SUPT20H, C2, C7

Column: ao4c01359_si_003.pdf-9-Atom_3
Genes (7): C2, C4A, TBL1XR1, PLAC8, C7, C12orf57, C5

Column: ao4c01359_si_003.pdf-10-Atom
Genes (6): C12orf57, C3, C2, C7, SUPT20H, C4A

Column: ao4c01359_si_003.pdf-10-Atom_4
Genes (6): C12orf57, PLAC8, SUPT20H, C4A, C7, C5
